Gene lists read by software from the paper's tables and supplementary files (Rummagene). Names were converted to human gene symbols, whatever the organism studied; row order is not kept.

Genes (409): CCT3, CAPRIN1, SH3PXD2A, CSNK1A1, DGKH, DNAJB4, EIF4G1, TMED5, NOP10, DOLK, GABARAPL2, RPL36AL, PDHA1, HMGCS1, ROMO1, CNBP, H2AC8, KGD4, ATP5MC3, CHPT1, RBIS, STT3B, PHB1, COX6B1, MAT2A, MTCH2, LTC4S, CBR1, STK39, BTF3L4, GPATCH11, S100A11, REX1BD, PMEPA1, ATP5MC1, H2AJ, ARID5B, ACBD6, ZEB2, UQCC5, ITGA6, DERL1, ATP5PF, NDUFA8, VDAC3, ARMCX4, PRKAR2B, EPRS1, CTR9, NDUFS4, ERO1A, LIAS, KMT5A, DPM1, UBE2A, ARL4A, DGAT2, PEX16, NR1H3, COX7C, MTRES1, MRPS21, NDUFB6, PLIN1, AMOTL2, MRPL27, NAA50, C8orf76, RCBTB2, TSG101, EHD1, RPS6KA3, ATP5F1B, GSK3B, MCEE, DUSP11, SDHB, ESRRA, VPS13C, CHMP2A, GPCPD1, LPGAT1, TXLNG, FIBP, PSMD13, HPR, ATP6V0B, YAF2, ZHX1, FBXO9, PTMS, ATG3, TECR, NARS1, ATP5MG, POLR1D, METTL9, STK16, FMR1, SELENBP1, ME1, H2AC20, SMAP1, ATP5F1C, EDF1, SMDT1, YIF1B, H2AC15, ETFB, PLAAT3, ZFHX3, DYNLRB1, SCP2, SAP18, RPL9, MRPL14, CD164, UQCRC1, ACADVL, FH, NEGR1, MTA3, UTRN, HIBADH, MOCS2, PTEN, TRIM24, GRAMD1B, CDKN2C, HSPA9, TAF15, PLIN2, ATG101, NUS1, AK2, ABCA1, SORBS1, RBPMS, ATOX1, IMMP1L, CAVIN2, RAB14, NDUFS3, ARMC1, WAPL, HAGH, HSD17B10, RAB10, POLR2L, MBNL1, TMEM147, PGRMC2, PPT2, SNX3, PICALM, H4C11, MGAT4B, CEBPA, FDPS, TP53INP2, FMC1, SLC9A6, YIF1A, GRHPR, LPL, OXCT1, ATP5MK, VDAC2, CNOT7, CLYBL, MAK16, UBL5, SH3GLB2, SMAP2, TOMM70, NDUFAB1, KRAS, PC, PURB, BLVRB, FAM241A, GCLM, GPD1, NDUFV2, PMPCB, NFIB, COX8A, SAR1A, TOB1, ANGPT1, H2BC15, CHCHD10, LAMTOR4, H2AC6, ACSL1, ATP6V0A1, PSME2, YWHAG, ISCA1, IFT20, RRBP1, USP15, SUCLA2, ANXA2, COX5A, DCUN1D5, MRPL20, NDUFV1, NDUFS6, ADIPOR2, EHD2, SMAD2, SSR4, STAT1, ADIPOQ, CCDC47, BTG1, IDH3B, TIMM8B, TIMM17A, FAF1, PRELP, BCAR3, PPP2R5A, DNAJC1, MAPK6, RNF11, MRPL21, COX5B, ZC3H15, PPP1R14C, PSMC2, DLC1, MRPS18C, SLC25A1, NDUFB9, COQ6, CIB2, TBL1X, GHR, KRT19, ZNF503, RREB1, NAMPT, PPARG, SUCLG1, CRTAC1, DNAJC3, EIF4E2, NFIA, TMBIM6, SLC25A3, FCF1, NRN1, ANKRD40, YWHAB, ACO2, ENDOG, HACD2, ALDOA, CPEB4, LEO1, VPS25, ATP5PB, BIRC6, USP16, ECHS1, EMC6, LRRC58, OLA1, UQCRHL, DECR1, RPS6KB1, SGCD, C9orf72, DNAJC19, H4C9, CISD3, HOXA9, TMEM208, NDUFB7, ADIPOR1, ACADM, GLUD1, SRPRA, NRP2, EMC9, PMP22, PDE3B, NDUFS2, ATP5MC2, DDRGK1, SH3GLB1, IDH1, SLC25A16, MPC2, CDC42, LGALS3, CUL2, PSMB7, PHF10, BET1, GNG5, ELOVL6, GHITM, EIF2S2, TMEM120A, VCP, NDUFA12, NDUFB11, SCD, IDI1, PSMA5, GPAT3, ING4, GPX4, FTH1, CS, BZW2, HSD17B12, RHEB, PTP4A1, UQCR10, ARF4, POMP, CCND2, S100A1, CA5B, ALAD, ITSN1, DIAPH2, GSN, APLP2, DLD, ETFRF1, ABHD5, LPCAT3, FYRD1, TRAF4, AP3S1, NDUFS8, PSMB2, GPHN, NDUFA2, LAMA4, GLRX3, PSPH, REXO2, MDH1, VPS29, MGST3, PRDX5, CHCHD3, AIFM1, ALAS1, ATP6V1G1, CAVIN1, COMTD1, ASNS, PGRMC1, HIPK2, C1orf122, PSEN2, EMC3, NRIP1, ETFA, NCOA1, UBC, CBX4, CMPK1, H4C6, CCSER2, VMA21, NCOR1, PSMA7, SLC25A5, TMEM205, SFXN1, AGPAT3, C15orf61, UBE2D2, NDUFB10, MRPL12, SNF8, CELF2, CLPX, DIPK1A, APOO, LIPE, CHORDC1, RER1, PANK3, REEP5, ETFDH, ACAT1, QKI, BOLA3, GOPC, HDLBP, IDH3A, FABP4, CCDC25, ABCC5, NAA20, CCDC80, SPRY4, TOMM20, ALG5, VKORC1L1
Column: 41467_2020_18582_MOESM5_ESM.xlsx-3D_12h-gene_3
Caption: Our data demonstrate that **3**  Supplementary Data 3

Genes (284): MXRA7, LUM, SELENOM, RAP1A, PDCD10, TMED10, NDUFS4, SRPRA, YWHAB, SMAP1, NENF, NDUFA6, RENBP, BLOC1S1, BTG1, PRRX2, RNF139, YBX3, RAMP2, P4HA1, PAIP2, PAIP1, CHIC2, ELF2, EMP1, PPIB, ATG101, PDIA3, VCF1, DDOST, GNAS, PFDN5, TIMP1, UBB, MMP2, CMPK1, CCDC85B, COL4A1, YAF2, NDUFB9, MPC2, COLEC12, S100A13, NRBP1, ROMO1, FTH1, UQCRHL, PCOLCE, TRAPPC4, SELENOS, EIF1, RHOBTB3, C15orf61, ATP6V0B, HNRNPA0, EFNB1, PSMA7, OST4, SAT1, PSENEN, AKR1A1, SPARC, SPRY1, METTL9, HOPX, TWIST1, CDC42, MANF, NRP1, RPS27, DDRGK1, ITM2B, ELN, DERL1, SNTB2, FKBP1A, PTOV1, CCDC80, COL1A2, NPTN, SEC62, PGRMC1, UQCC5, GLCE, PRKAR1A, DAG1, COL14A1, ARPC3, MRPL52, ERGIC3, CD248, KLHDC2, IGFBP5, PTMS, ALG5, ACTB, SOX4, TMEM47, EGR1, APP, LXN, MSX1, RHOA, PPP3R1, SPRY4, ATXN7L3B, ALX4, VAPA, COL3A1, ERLEC1, RAB10, PABIR1, RPL22L1, IER5, RARG, OSR1, GNA11, RABAC1, CEBPB, HSD17B10, LEPROTL1, SEC61B, SLC25A4, TSHZ3, H3-3A, ZCRB1, TSPAN3, TMEM147, ERP44, TMEM59, EGR2, PRKG2, NRGN, ID3, ATP6V1F, WDFY1, COL6A2, PCBP2, PDCD5, SCAND1, NTAN1, OLFML3, TMEM158, ABHD17A, MAFB, CAPG, DNAJA1, SUMO2, YPEL5, TMEM258, SUB1, AP3S1, USP46, SEC11A, NAE1, REX1BD, GOLM2, HES1, IGFBP7, EAPP, PGRMC2, RAB18, DUSP6, BASP1, KLF13, BLVRB, H2AJ, KRTCAP2, SPCS2, ARF4, ARL3, NDUFB11, TEC, SERPINF1, ACTR10, CTNNBIP1, MYL6, PFDN2, ZNF503, PTGIS, SUCLG1, RAB2A, IMMP1L, MAGED2, PNKD, THBS1, NDUFS3, LIX1L, AIP, TMSB10, PRDX1, CNPY2, TIMP3, UBE2Q2, GNG11, BNIP3L, H2AC20, EIF2S2, PMEPA1, VDAC2, GNG5, COL8A1, CD9, TIMP2, NDFIP1, PFN2, EIF3F, RAB11A, GSTP1, TIMM8B, FBN2, ACAA2, ACTG2, EGR3, ASIP, C12orf57, ARPC2, SEM1, CHMP2A, PLPP3, TUSC3, MFAP5, ZNF32, PTP4A2, FYN, IGSF10, JUNB, COL6A1, CHMP4B, WNT6, BCL7C, IKBIP, INKA1, JUND, HOXA10, ID2, H2AC6, COL1A1, PCBP1, SAP30L, FKBP11, PSMC5, SELENOK, FZD2, NID1, IRF2BPL, PRDX5, COL5A2, LRRC8A, DPM1, CXXC5, TGFB1, TBCC, CCND2, FN1, H2AC8, TMEM60, FSTL1, ITGB1, UBXN1, OLFML2B, DNAJA2, PSMA3, MMP14, ETFB, SLC16A1, ARF5, SERF2, HSPA5, CDH11, BHLHE41, IFT20, CXCL14, EVA1B, EFEMP2, SRSF5, SFRP1, MARCKS, FGFR1OP2, C1orf122, CREB3L1, LAMTOR2, ACTA2, IGFBP4
Column: 41467_2020_18582_MOESM5_ESM.xlsx-3d_14d-gene
Caption: Our data demonstrate that **3**  Supplementary Data 3

Genes (1322): MOSMO, GJA1, GAPDH, LZTS2, PAX3, PCDH18, TENT5A, TMPO, CCNY, COL5A1, CPNE8, GLG1, VCPIP1, ETV1, ITGA6, TUBA1A, CRABP1, FAM120A, PPP3CB, YWHAE, QKI, CAPZA1, RBPMS, IP6K2, NME1, RPL28, SRSF3, RPL26, ARPP19, NUCKS1, HMGXB4, REV3L, CNOT2, H1-5, GNL2, EPB41L1, MED12, RBM15, GSE1, LAYN, CNBP, ZFP36L1, OGT, FUS, TRA2B, MTSS1, DDX46, CCT4, TPM1, MACF1, TUT7, TMEM150A, PIP5K1A, ZFC3H1, FILIP1L, BNIP2, WWC2, MAGOH, ELMO2, GGNBP2, EBF2, ARID4A, ZBTB35, MITF, TNRC6B, SOS1, CSTF3, SRSF1, SET, STK3, BTF3, FKBP4, DERL2, CDC40, CCSAP, FAF1, ERCC1, EIF4E, CCDC50, SNRNP200, KDM5A, TCF12, DHX29, SIN3A, WDR74, UCHL5, EFNA5, RPL19, ORC4, PPM1A, BCLAF1, PHF20L1, CDK8, TM9SF4, MRGBP, CNOT12, HNRNPU, SNX6, DAAM1, DNAJC9, DIP2B, EIF4B, PNPLA8, HUWE1, NR3C1, SELENOH, ILK, FLNA, RPS19, RPL37, VEGFA, PTGR3, ZFX, SRSF11, HCFC1, HECTD2, ESD, RBMS1, PUF60, EEF2, PNRC1, CCDC25, KANSL1, WIZ, CAMSAP2, RPL38, NFX1, ANKRD11, DNAJB4, AGFG1, MIA3, H2AC4, ZHX1, EIF3D, ZNF593, SLF1, TMF1, RBP1, ZFAND5, FAM76B, SOCS2, ACSL3, SLMAP, SSRP1, PNISR, ZCCHC14, CREB1, CASC3, KREMEN1, TNC, KLF7, DYNLL1, RANBP9, TMEM208, UBE2I, CDK14, ATP2B1, KIFAP3, COX7C, ERBIN, MAPRE1, RAB5A, RPL6, KLF6, TOMM20, LAPTM4A, SLC71A2, JAG1, SFRP2, PLEKHA5, SESN3, IMMT, ARL4A, RPL11, SIK3, DHX40, ALDOA, H3C13, EIF4G1, MSH6, PLOD2, CCNB2, H2AC12, RPL35, TBL1X, EDEM1, ACBD3, MT1E, KIF20A, PDGFRA, PPM1B, CDK1, CELF1, TPT1, VCL, BRD4, PAPOLA, RCOR3, LRRCC1, MT1X, NUP43, H4C13, RAB1B, ZNF639, H2AC25, RPS3A, ELAVL1, TMED5, PCNA, ING4, TBX15, MEX3C, ANAPC2, PCK2, CCT6A, FRS2, TCP1, FAT1, ATXN1L, GRIPAP1, MLLT3, BZW2, USP3, CWC27, MPRIP, UBA52, LMNB1, SENP6, PSMB3, PHB1, ANAPC10, RBM8A, EMP3, WNK1, RGMA, EEF1A1, LIMK2, FAU, ALCAM, RBM33, GMPS, KPNA6, SEMA6D, RPS9, RB1CC1, NCAM1, SMS, RSF1, TSC22D1, SAFB, GAP43, RNF145, EFNB2, PLEKHA3, SREK1, ABCC5, SACS, CHD3, EWSR1, LCOR, EPB41L3, TUBA1C, DNAJC15, RBPJ, RPS5, TMA7, SRPK2, VPS4B, SMARCC2, SRSF6, MTA2, CDCA3, CCNL1, AIMP1, CMTR1, FNDC3A, CEP290, HNRNPM, LRCH3, ANKS1B, HMGA1, DKK2, ZNF24, PAFAH1B3, AHNAK, CNTLN, NPEPPS, ACVR1, RPS16, GCAT, DMTF1, HACD2, RPL27A, RPL4, SBNO1, RPL18, CDV3, LARP4, TTC14, CLIP1, FOXN3, DLK1, MAPK7, CEP170, FIP1L1, RPL12, CHIC1, SMNDC1, SNRPF, ANP32B, SPAG9, RPS18, UBE2W, DDX10, DNAJC2, CWC25, FNBP1L, TMSB4X, MIER3, ACTL6A, CLK3, EPS8, PPP1R11, SASH1, SAP18, PBX1, HECTD1, NAV1, APBB1IP, FBXO11, GOLGA1, TOP1, PHF14, MAX, CCDC88A, PKM, SDHB, SF3B3, LMO2, MTA1, IFRD1, RNF19A, CSF1, WDR26, PRIM1, ARNT, NASP, ARID5B, SRP9, LSM12, ELL2, RPP30, FAM53C, FXR1, CITED2, FYRD1, CKS2, RPS23, DYRK2, MAP2K4, HNRNPH1, NUTF2, DYNLRB1, ANAPC5, PTEN, PCF11, PRMT1, DYRK1A, SELENBP1, MNT, SNRPG, VMA21, LUC7L3, H2AZ1, BLTP2, GRK2, GMPPA, NEFL, DYNC1LI2, SCAF11, IRX5, CACYBP, LGALS3, SNRPD3, POSTN, AUP1, DIPK1A, MAP1B, UQCR10, MTREX, ATP8B2, GNAI2, TPX2, PHF20, UBC, TNKS2, CYCS, HNRNPA3, ERGIC2, USO1, KRAS, SRP54, TOPBP1, LRP6, ARID4B, SRSF10, EXOSC8, XPO5, MACO1, CNOT6L, DLGAP4, SMG6, TGFBI, SDAD1, FUBP1, H2AC16, NT5DC2, FKBP2, TOP2A, COX5A, ASAP2, SRRM2, POFUT2, QSER1, NCBP3, MATN2, MOGS, USP9Y, PTMA, FES, EIF3K, XPO1, BTBD1, SMARCC1, RBMX, PRELID2, NFAT5, RNF214, DDB1, DLX2, NFIA, SLK, CDC73, MACROH2A1, INCENP, GAS1, CNOT3, MARK2, LMNA, PDZD8, ABCE1, ANP32A, VARS1, TANC2, APRT, KMT2A, S100A11, REST, ZC3H13, PSMC6, NKTR, HSPA8, TRAPPC6A, TMEM39A, SLC25A28, SERBP1, RPLP0, ITPR2, NSMCE4A, BHLHE40, IGF2BP2, GMFB, RAB11FIP2, RAN, EZH2, RANBP1, TIMM50, SNRPD1, HOXC10, NIT2, CCT8, LAMA2, SF3A3, DDX17, LGALS1, INTS13, ZBTB20, BMI1, RPL23A, H3C7, FLNB, RAB3GAP1, RIOK3, RPS20, UBR4, PARP2, TBX2, HOXC8, MEIS1, OPA1, RPL5, MAPK1, ATL3, SF3B2, PNN, SEMA7A, RNF44, PA2G4, HIPK3, STX17, PIK3R1, PIAS2, NUP93, MAGOHB, SMARCA2, USF3, DEPDC1, ATRX, PSMB5, NEO1, THRAP3, EMC6, DHX8, PI4KA, ATAD2, DBN1, GNL3, GSTM3, UBQLN2, ATP11B, PDZRN3, SETD5, APC, USP34, ACTN1, HSP90AA1, TIPARP, TPR, SART1, PAK1, JPT1, SGK1, GPBP1, YBX1, SP3, SERINC1, KIF4B, FOXG1, CCDC34, ANAPC16, CDK13, LSM6, BDP1, RPS8, SKIL, ABI1, MAP7D1, GTF2H1, DDIT3, HNRNPR, PARVA, IRF2BP2, CUL7, BRAF, JMJD1C, HSPA4, STK39, MTDH, TLK2, KAT7, PHF3, RPL36, CBX1, DCLK1, EP400, DHX16, MAP4K4, TMEM131, GTF2F1, H3-5, ATF4, MAF, SNRPA1, PRPF6, OSBPL8, MYCBP2, YIPF5, AP1G1, RAD21, ARHGAP5, PCDH19, ZBTB1, LRP1, SNRPE, NACA, RND3, HNRNPA2B1, EIF6, EEF1B2, OCIAD2, KIF11, SLC25A5, NHP2, EIF1AD, SHOX2, ENC1, PPP1R14B, FAM78B, LONP2, MMP21, NETO2, FBXW11, SRPK1, UBE2S, MARS1, RPL34, TSN, PSMB9, CMSS1, TXNIP, RPS15A, RBFOX2, KDM6B, CCT2, FKBP3, JADE1, SMURF2, PTPN9, RPL18A, SCAP, RPS7, PRELID1, FBXL6, SETDB1, PPP2R5A, RBBP6, NOP58, KDM5B, SGPL1, MSI2, SPIRE1, TCF4, PLCG2, MCM3, CDC34, CAND1, CCSER2, FAM162A, VPS13C, PHF2, DNAJC8, RBBP8, NOP56, XPR1, HECA, ZCCHC24, UPF2, SNU13, RBM4B, DDX39A, PRKACB, NEDD4, CSNK2A1, GSK3B, PPP2R5E, HSPE1, PAK2, SKIC2, HNRNPD, HOOK3, DDX5, RNF216, PLK1, SUCO, ZFP91, PRRC1, PSPC1, NANS, ILF2, NCKAP1, TCEA1, CPEB4, XRN1, LMO4, RASA1, SF3B1, NEFM, VIRMA, TSC22D2, P4HB, PPP1R7, POLR2F, SEC31A, IFT81, CDKN3, GULP1, VPS13B, TXNL1, TYMS, NCK2, MAPK6, DAB2, SNX27, ARHGAP6, IER5L, MED1, ADIPOR1, FAM168A, ZDHHC5, RPS2, RABGAP1, CTNND1, HNRNPF, SUPT6H, ATXN7L3, MAN1A1, HINT1, BRINP3, TNRC6A, RPL31, RANGAP1, UBE2H, DOCK11, GLYR1, AAAS, DCTPP1, FGD1, H1-4, CDC27, SVIL, NFIC, PABPN1, HNRNPLL, WDR1, CD63, TXNDC9, ARHGAP29, CMC1, BECN1, ZEB2, GLS, CDK12, ECPAS, TCF25, VLDLR, SLC6A6, EIF4A1, MAGED1, SMG7, RPS4X, LPP, IMPACT, BDNF, UCHL3, MIOS, ANP32E, ADSS2, BMP1, PURA, SCAF1, BRD3, RACK1, EPB41L2, PSMD6, VTI1A, CDCA8, HADHA, SYNCRIP, SUMO3, CDK11B, R3HDM2, DHPS, RPS15, SHCBP1, SMAD2, RPL32, USP12, CUL5, GFPT1, SINHCAF, ARHGAP10, SPEN, ANKRD12, UBA2, JMJD6, NECTIN3, TUBB, ESF1, STC1, NXT1, SETX, RPL13A, CFL2, RPL22, KPNB1, ZNF207, HPF1, ARGLU1, RPS6KA3, FOXN2, RPL10A, SMARCE1, RPL39, MGAT5, ATP5MC2, WDR12, TGFBR3, SRSF9, SNX13, BRD1, DDX41, TES, MEDAG, RNF20, DKC1, PPP2R2A, VPS16, UTP4, HELLS, FTSJ3, CYFIP1, TUBA4A, PITX1, UBE2C, WLS, ZNF830, PRP4K, CDC20, SETBP1, RPS11, RBM25, AKIRIN2, RBM26, RWDD1, H2BC18, RNF11, USP14, THRA, DDX3X, COP1, CLIC1, DYNLL2, RPS14, EIF5A, LAMC1, CCT5, TUBB2A, SND1, TM9SF2, AZIN1, UBP1, RPL30, KIFC1, HNRNPAB, UBAP2, ERP29, YWHAZ, TRAPPC8, USP19, CHD6, RPS24, NUDT21, SON, ZCCHC7, BMP2, PTK2, EML4, CCT3, SKP2, RPRD1B, MIX23, CEP57, ZFHX4, MT1F, RGS17, ZRANB2, SMC3, NAP1L1, RPL9, KPNA3, TXN, TUBA1B, RPL27, KIF1B, EIF4A2, SCAPER, LTA4H, FNDC3B, CAMK2D, DOLK, DNAJC19, RPS6, NUDC, VIM, RBM39, TLN2, SBF1, PPP4R3B, ERO1A, SSR1, ANKIB1, MRPL18, METTL3, KDELR1, SMC2, ELOB, PRRC2C, C1QBP, CNR1, USE1, MECP2, OGA, ARHGEF12, ATP5MG, CPSF6, ZBTB38, WRNIP1, AK2, TEX30, SSBP1, NRIP1, HDGF, PLK4, PGK1, RRBP1, ASH1L, C5orf24, SSBP2, IPO7, COPA, PYGL, TIA1, CALM2, GJC1, NUDCD3, DEK, RRM1, RPRD2, LUZP1, GAPVD1, NCOA1, RPS12, SH3KBP1, CKAP5, HMGA2, NDUFAB1, PDCD6IP, GLOD4, CYRIB, BRPF1, SPTBN1, CHD1, NSD3, SHOC2, EMX2, CUL2, PDLIM5, EFEMP1, RPL21, RNASEH2B, UBXN7, PTGES3, MNAT1, OS9, PIK3CA, USP47, PDCD7, DUSP11, SLC39A10, MLLT10, RPL24, ACSL4, ANKRD17, PICALM, RPS21, RPL41, OSBPL1A, KIF4A, ZDHHC17, ABHD2, NBEA, USP16, KLF9, SECISBP2L, RMND5A, ZNF664, POLR1D, ZMYND11, SFPQ, DAB2IP, ACOT13, FXR2, UBN2, DNAJC13, WDFY3, HMGB1, CLCN4, EXOC5, PPFIBP1, ZBTB7A, B4GALT2, IDI1, NIPBL, GPC4, ADAMTS10, ATP5F1E, CEP350, SMC4, PSMC3IP, ROCK1, COX8A, ZNF451, EED, LARP7, GALNT1, NDUFA12, EPC2, ZNF90, S100A4, VEZF1, ELOC, NUCLEOLIN, IMPDH2, NRP2, IQGAP1, DIAPH1, PTBP2, SRSF7, XPO7, PAXBP1, GAS7, ERC1, TCF7L1, TPI1, ITSN1, CIRBP, TRAPPC10, KPNA2, NFKBIA, MFAP1, CHD2, NDUFS8, RBMS3, TNRC18, UBXN4, SMAD4, PPIA, RPL13, PSIP1, DIAPH3, CCND1, SUZ12, UBE2G1, PSMB6, EXT1, PSMD12, TUT4, CCNB1, ARB2A, ACO2, RPL3, NPM1, IWS1, STMN1, TUBB4B, H2AC13, DDX24, PSMB7, RPL7A, TPM3, PARP1, APPBP2, CD47, CENPE, HIF1A, CAV1, MKRN1, HMGB3, SRSF2, PTTG2, HSPD1, THOC2, TUBG1, TAB2, SIPA1L1, DNAJC10, KDM2A, SHARPIN, ZNF706, TIMM8A, SLAIN2, TSC22D3, CLTA, HOMER1, ESRRA, PPIG, NUP88, NUP214, CAMK2G, SSBP3, CUL4A, MBNL1, TAF15, CNN3, DNPEP, GNAS, RGMB, CYC1, FH, CENPF, TAF2, TRIP12, DDAH2, VAMP2, RPS25, U2AF2, MT2A, TRIM33, RABEP1, UTRN, VCP, NFIX, RPL14, CDK5RAP2, PSMD11, SGMS1, ZFP36L2, PDAP1, FGFR1, HMGB2, MBNL2, CHPF2, VCAN, SH3PXD2A, CAB39, PJA2, BUB3, SNRNP70, RAD50, MYOF, RPS27A, H2AX, UBR3, FER, APPL1, TXNRD1, HSP90B1, GOLIM4, CD2AP, RPL37A, USP1, PSMD14, EMG1, SLC38A2, BRD10, LENG8, PRPF40A, BNC2, MAN1A2, RPS27L, TIMM13, MORC4, RFX7, EEF1D, ALYREF, RPSA, E2F4, TSG101, RPLP2, EDIL3, CCDC186, TEAD1, RPL8, CSDE1, PRPF38B, TSLIG3A, MCM7, DIP2C, ERI3, CDC45, PFN1, AGAP1, QRICH1, LRRC59, CHTOP, TOMM7, SPATA24, PPP1R12A, MAP1A, LARP4B, NSD1, SRRT, DOCK7, SPTAN1, HNRNPDL, SLC25A3, AP1AR, GPX4, SEC13, COX7A2, HDDC2, ATXN2L, NDEL1, SOCS5, MND1, NR2F1, HMGN2, EIF3H, EIF3A, HIC1, EHMT2, AGO1, RPS3, MME, PTPN12, DPT, ZNHIT1, DCTN2, PPM1G, ASAP1, ANXA1, CCNI, UQCC2, SEC63, LSM5, RPLP1, NBEAL1, SMARCA4, EXOC3, PDCD4, ARID1B, ADNP, KDM1A, SUPT16H, CCDC174, RCOR1, MYG1, BOD1L1, S100A10, RPS6KB1, MIA2, MSN, MYO1B, LARP1, MKLN1, AMD1, CNIH4, CHD4, MAT2A, DPY30, MT1M, TARDBP, PSME2, MEX3A, VMP1, PFDN6, KCNK2, DPF2, DHX9, EVI5, GSPT1, CUL1, BAG6, CCN1, CEBPZ, NSA2, UNC5A, PPID, RFC3, ZMYND8, H3-3B, H2AC14, BRD7, CAPRIN1, DAZAP1, OTUD7B, RPS26, RBM5, S100A6, JUN, MXI1, SNRPD2, RBM10, FMNL2, AK6, NHSL2, RPL29, MED14, ZNF609, COL16A1, PSME1, CIC, FBL, CMIP, TFDP1, TNKS, RPL7, SLC2A1, ANTXR1, AMOTL1, RPS13, MAPK1IP1L, MON2, PPP1R10, FERMT2, H1-0, NAA16, ARFIP1, ETS1, KIF20B, RPS28, RPSA2, PANK3, DNM2, USP48, MIF, PLEKHA1, ASF1A, CSRP2, H2AZ2, RPL35A, TPM2
Column: 41467_2020_18582_MOESM5_ESM.xlsx-3d_14d-gene_1
Caption: Our data demonstrate that **3**  Supplementary Data 3

Genes (811): HNRNPLL, DAZAP1, FXR1, MTA1, RGMA, LRRCC1, PHF3, UTP4, BHLHE40, MBNL2, GGNBP2, PNPLA8, ZBTB38, DBN1, FAF1, USP16, ZNF664, MTREX, SCAF1, DDX10, MON2, MLLT10, IRX5, ITPR2, CHTOP, CHD3, MGAT5, EBF2, LCOR, USP12, SF3B3, RBM26, PLEKHA3, ABHD2, LUC7L3, VMP1, GLS, HOMER1, RBMS3, SPIRE1, EML4, DNAJC13, ADNP, SON, DNAJB4, DHX29, TARDBP, UBR3, JMJD6, PNISR, ATXN1L, CD2AP, BCLAF1, TCF4, CMIP, TMF1, SAFB, CUL2, PRPF38B, EVI5, CUL5, SMS, BECN1, C5orf24, ABI1, CFL2, PIK3R1, VPS13C, ACSL4, FERMT2, SEMA7A, PLEKHA5, CHD2, MEX3C, SMARCC1, USP34, RBM39, NAA16, NSD3, MAPK1IP1L, PTPN12, CCNI, SNRNP200, TRIM33, SSBP3, USP48, CDK5RAP2, MTA2, TM9SF2, TMEM39A, USP47, SF3B1, ATRX, SSR1, ARHGAP29, FES, MIER3, EWSR1, MNT, LZTS2, EFNA5, TIA1, IP6K2, PDCD7, FTSJ3, WDR1, PCDH18, CNTLN, DNM2, GSE1, SH3PXD2A, FBXL6, PTBP2, FUS, ZMYND8, MNAT1, BRD1, CCDC34, AP1AR, ZCCHC14, MAP2K4, WWC2, RAB11FIP2, CKAP5, SKIL, ARID1B, RND3, SLMAP, EIF3A, UBAP2, ARHGAP5, GULP1, DIPK1A, VIRMA, ZFC3H1, MAX, RABEP1, CEP290, QSER1, ACVR1, ANKIB1, CHD4, DCLK1, ATL3, SETD5, NFIA, GTF2H1, RNF44, DIP2C, ANAPC5, KPNA3, EXOC3, UBE2H, DDX41, FAM76B, FNBP1L, SYNCRIP, VARS1, PAK1, UPF2, VEGFA, AGFG1, RMND5A, FGFR1, TRIP12, DDB1, HNRNPDL, MSH6, MAN1A2, SDAD1, RGMB, PPP1R10, ZCCHC7, FGD1, FIP1L1, SPTBN1, PLCG2, DAB2IP, SREK1, VCL, SMG7, DMTF1, CD47, MOSMO, TNRC18, CPSF6, LAMC1, NEO1, TOP1, TTC14, TBL1X, KMT2A, CWC25, FMNL2, IPO7, BRPF1, GLYR1, CAMK2D, COL5A1, RPS6KB1, MME, SECISBP2L, TAB2, IRF2BP2, FRS2, SLC39A10, PAK2, SRRM2, DDX5, KDM5B, SHOX2, EIF4A2, RBBP8, HIPK3, ASH1L, GPC4, CLIP1, SRPK2, HACD2, DOLK, NAV1, ZBTB35, SMARCA4, ZFX, HOXC10, CLK3, POFUT2, MTDH, SIPA1L1, GTF2F1, DLGAP4, THOC2, TRAPPC8, MAP4K4, DOCK11, ELAVL1, VPS13B, STK3, AP1G1, PAXBP1, SCAF11, PDCD4, ZRANB2, TNRC6A, CSF1, RFX7, TENT5A, GLG1, TBX2, CSNK2A1, CBX1, ZEB2, CCSER2, BRD4, MIA3, SVIL, THRAP3, BMP1, XPO1, PCK2, SOCS5, GOLGA1, KAT7, RBM5, RBM25, HADHA, BDNF, RSF1, XPO7, FAM168A, LARP1, MED12, KDM2A, APPL1, SLF1, MMP21, SBF1, SLC6A6, CWC27, SUPT6H, PUF60, PSMD14, INTS13, PRKACB, TNRC6B, NKTR, CPEB4, KANSL1, PCF11, SESN3, RB1CC1, ECPAS, UBE2G1, CDC40, SUCO, SIK3, SRP54, EIF4A1, EIF4G1, CEP350, STX17, ATXN7L3, HECTD1, ARGLU1, ZNF639, GNL2, RPS6KA3, ANAPC2, MRGBP, ACO2, LARP4, CUL4A, ILK, RBMS1, FOXN3, DDX24, APPBP2, TSC22D3, ARID5B, HOOK3, ADAMTS10, USF3, LAMA2, ILF2, TAF15, ARHGAP6, SETX, LPP, HCFC1, FUBP1, DHPS, USP3, CDC73, BRD10, ZFHX4, U2AF2, RBM15, EDIL3, PDCD6IP, PAPOLA, ABCC5, GAS7, CEP170, PCDH19, MYCBP2, GMPPA, ADIPOR1, LENG8, KDM5A, SNRNP70, PABPN1, TSG101, TSLIG3A, CYFIP1, NRIP1, ATP11B, CCDC50, IWS1, XPR1, UBXN7, NPEPPS, HNRNPA2B1, EFNB2, VCAN, SSRP1, CAMK2G, ORC4, CDK8, FOXN2, ZFP36L2, MEX3A, TEAD1, MAPRE1, RPRD2, ITGA6, JAG1, PARVA, TIPARP, TSC22D1, PPP1R12A, REV3L, LRP6, FILIP1L, TNKS, EMX2, CAB39, ANKS1B, SETDB1, GJC1, NR2F1, PURA, DIAPH1, HECA, PPP2R2A, VEZF1, SMAD4, PPM1A, SRSF10, PTEN, TPR, RPRD1B, CSDE1, NECTIN3, DYRK2, KLF9, GRIPAP1, JADE1, EPS8, RRBP1, ZCCHC24, NBEA, MKRN1, ARB2A, AUP1, EXT1, SEC63, PPIG, MPRIP, RABGAP1, MARK2, AAAS, KCNK2, SCAP, CASC3, SFPQ, TGFBI, LUZP1, ANTXR1, CCDC174, NDEL1, CDK13, PLEKHA1, ATF4, SKIC2, NFX1, QKI, SNX13, SIN3A, TCF7L1, CAPRIN1, TSC22D2, ETV1, WNK1, RNF216, MECP2, PRPF40A, CNOT2, CCSAP, GSK3B, MBNL1, IMPACT, ARID4A, PRPF6, GRK2, LTA4H, DHX40, ARID4B, UTRN, WLS, SMNDC1, TAF2, PHF2, DHX9, RAB5A, RNF20, REST, ZBTB1, TCF25, EXOC5, LAPTM4A, ARHGAP10, XPO5, CEP57, AMOTL1, CREB1, PPP2R5A, TBX15, MAGED1, MOGS, RCOR1, NRP2, PHF20, ZFAND5, YIPF5, GOLIM4, VTI1A, BLTP2, MAPK1, HNRNPR, PNN, ZDHHC17, ANKRD11, COL16A1, MIOS, VAMP2, SHOC2, SGMS1, VPS4B, VCP, SPAG9, PANK3, DERL2, ELL2, TANC2, SOS1, KLF7, SKP2, ZFP91, ANKRD17, TMEM150A, ESRRA, COPA, CHD1, ZNF24, CAMSAP2, KPNB1, SND1, OTUD7B, MSI2, BMI1, CELF1, COP1, KPNA6, CCNY, AGO1, SSBP2, ZBTB7A, AGAP1, RNF145, SASH1, PSIP1, PI4KA, DNAJC10, NIPBL, POSTN, RCOR3, OGT, ZNF830, PICALM, SMURF2, SART1, ROCK1, DHX8, KDM6B, UBE2W, MFAP1, PSPC1, SRRT, SBNO1, EPB41L2, TM9SF4, ZNF207, ARFIP1, TMEM208, BNC2, FAT1, MAP1B, EHMT2, LMO4, PAX3, ERBIN, CCNL1, SP3, CUL7, NCAM1, CTNND1, SHARPIN, OPA1, FAM120A, ATP2B1, RBBP6, ATP8B2, NR3C1, PTGR3, NUP88, HNRNPM, R3HDM2, GFPT1, RBM4B, TNKS2, KLF6, SACS, ZHX1, BRAF, GNL3, RBFOX2, UBXN4, ZMYND11, BAG6, CHD6, ACBD3, EPC2, DUSP11, MIA2, RIOK3, PHF14, BUB3, HOXC8, PBX1, WIZ, FLNB, NCBP3, PRRC1, TNC, ZFP36L1, MAP7D1, SLC38A2, BOD1L1, TRAPPC10, NCKAP1, CHIC1, TMEM131, CSTF3, MED14, CPNE8, SH3KBP1, LONP2, FER, MKLN1, RBM33, HUWE1, DOCK7, SMARCC2, ELMO2, LRP1, OSBPL1A, LARP4B, FLNA, WDR26, ARL4A, SEMA6D, PIP5K1A, ZBTB20, SLC25A28, EP400, STK39, LRCH3, RAD50, ASAP1, RASA1, UBP1, NFAT5, SRPK1, APC, RNF11, IQGAP1, CHPF2, KREMEN1, RANBP9, DDX17, DDX46, IFT81, NUP93, CDK14, EPB41L1, ASAP2, CCDC25, CLCN4, PRP4K, ARNT, VCPIP1, JUN, ANKRD12, JMJD1C, DHX16, PTPN9, MYO1B, ZNF451, ADSS2, TGFBR3, ACSL3, MITF, PTK2, ENC1, NUP214, QRICH1, TUT7, BTBD1, SPEN, SGPL1, FXR2, PIAS2, ZC3H13, MTSS1, PDLIM5, PHF20L1, FBXW11, TLN2, OGA, XRN1, MACF1, SRSF6, HMGXB4, PDZRN3, B4GALT2, USP19, SNX27, ITSN1, NCK2, ATXN2L, NUDCD3, FOXG1, BRD7, AHNAK, DYNC1LI2, SEC13, APBB1IP, TLK2, MAPK7, SERINC1, NCOA1, E2F4, DDX3X, WRNIP1, USO1, RBM10, CEBPZ, CMTR1, METTL3, GMFB, UNC5A, RNF214, CNOT12, PPP2R5E, KIFAP3, ERC1, GAPVD1, IGF2BP2, UBR4, KDM1A, EED, EPB41L3, BRD3, FBXO11, UBN2, RBMX, FAM53C, SMAD2, MAPK6, SOCS2, HNRNPH1, ZNF609, MLLT3, DPF2, PPP3CB, SLAIN2, HECTD2, ANAPC10, EDEM1, NSD1, EIF4B, ETS1, SRSF2, WDFY3, DYRK1A, CAPZA1, MED1, SPTAN1, MAP1A, ERI3, PPP4R3B, CNOT6L, SLK, ZDHHC5, CCDC186, CCDC88A, HIF1A, SETBP1, CDC27, TXNIP, DIP2B, VPS16, RNF19A, ACTN1, TRA2B, SENP6, BDP1, SRSF3, PDZD8, ING4, SEC31A, MACO1, SRSF1, RAB3GAP1, SLC71A2, ARHGEF12, HNRNPU, ESF1, CAND1, CDK12, CIC, PPM1B, PDGFRA, CCN1, PRRC2C, CDK11B, SCAPER, GPBP1, FNDC3B, FNDC3A, CUL1, TCEA1, SRSF11, PIK3CA, MAT2A, CNOT3, TUT4, USP9Y, KIF1B, MACROH2A1, SMARCE1
Column: 41467_2020_18582_MOESM5_ESM.xlsx-3d_14d-gene_2
Caption: Our data demonstrate that **3**  Supplementary Data 3

Genes (122): S100A6, MIF, MT1E, FAM78B, P4HB, PNRC1, SELENBP1, NSA2, PGK1, RPL3, MEDAG, MXI1, MAN1A1, SLC2A1, THRA, RPL9, GNAI2, RBP1, LAYN, HIC1, CMC1, RPL22, RPS12, SGK1, RPL5, EFEMP1, RPS23, ALDOA, RPLP1, PSMB9, DLX2, TPM2, RPL30, EEF1A1, CAV1, PITX1, RPS28, FAU, RPS20, PKM, MIX23, LMO2, NFIX, PLOD2, MAF, USE1, MEIS1, RPS3A, DDAH2, SNX6, UBC, MT1X, RPL34, PSME1, RPS19, RPS5, UBA52, RPS24, RPS18, LGALS3, FAM162A, DAB2, BTF3, RPL19, RGS17, CITED2, PYGL, NBEAL1, FYRD1, RPS3, TOMM7, SPATA24, DNPEP, ERO1A, RPLP0, GJA1, CLTA, TCF12, RPL11, MT1F, CSRP2, ANP32A, RPL32, EEF1B2, DAAM1, RPS21, PRELID2, SMARCA2, RPL12, RPL23A, DPT, GAS1, TXNDC9, MATN2, TPI1, TPM1, NEDD4, RPL27A, RPL18A, TRAPPC6A, MORC4, RPS2, TPT1, ZNF90, PSME2, BRINP3, NFIC, ATP5MC2, MT1M, NHSL2, HSP90B1, EIF3H, VLDLR, PAFAH1B3, S100A11, MT2A, GSTM3, GAPDH, ACOT13, RPS9, RBPMS, RPS14
Column: 41467_2020_18582_MOESM5_ESM.xlsx-3d_14d-gene_3
Caption: Our data demonstrate that **3**  Supplementary Data 3

Genes (83): EEF2, ZNHIT1, RPL38, HMGB3, RPL39, RAB1B, BNIP2, GNAS, DDIT3, SRSF9, RPL29, UQCR10, RPL31, RPL13, RPL35, PRELID1, RPL7A, RPL21, RPL24, MARS1, RPL37A, DCTN2, TMSB4X, RPL28, RPS7, SUMO3, RPS27A, RPL4, RPSA2, RPL6, ATP5F1E, TMA7, RPS4X, CD63, COX7A2, RPL37, ERP29, RPL35A, OSBPL8, RPL13A, NIT2, RPS26, GPX4, GLOD4, EIF3K, ATP5MG, RPS15A, HIC1, RPL18, TUBB2A, PPM1G, RPLP2, RPS16, RPS6, RPL41, RPL36, RPL26, NACA, KDELR1, ZNF593, RPS8, OS9, RPS25, PJA2, RPL7, RPS13, ELOB, RACK1, RPS15, CNN3, TXN, CIRBP, RPL8, SRP9, LGALS1, COX7C, VMA21, HDDC2, DYNLRB1, ANAPC16, TMED5, RPL10A, COX8A
Column: 41467_2020_18582_MOESM5_ESM.xlsx-3d_14d-gene_4
Caption: Our data demonstrate that **3**  Supplementary Data 3

Paper: PMC7511976 (part 3 of 5)
